Paper: PMC8360393
Gene lists read by software from the paper's tables and supplementary files (Rummagene). Names were converted to human gene symbols, whatever the organism studied; row order is not kept.

Column: Data_Sheet_1.docx-1-Gene
Caption: for differential expression analysis. Principal components analysis of sample variance indicated one outlier sample (**Supplementary Figure S1**)  Click here for additional data file
Genes (7): CD14, TNFRSF1A, IL6R, IGF2R, IDO1, GAPDH, TLR6
